Paper: PMC6816283
Gene lists read by software from the paper's tables and supplementary files (Rummagene). Names were converted to human gene symbols, whatever the organism studied; row order is not kept.

Column: i1552-5783-60-13-4469.nxml--Gene_Variant
Genes (5): ABCA1, C3, CETP, CFH, LIPC
